Paper: PMC7388292
Gene lists read by software from the paper's tables and supplementary files (Rummagene). Names were converted to human gene symbols, whatever the organism studied; row order is not kept.

Column: etm-20-02-0770.nxml--Gene
Caption: (Fig. 1). All the detailed analyses of the aforementioned cancer types are summarized in **Table VII**  Datasets of TRPM family in other cancersTRPM1TRPM3TRPM4TRPM5TRPM7TRPM8TRPM2TRPM6
Genes (8): TRPM1, TRPM2, TRPM6, TRPM3, TRPM7, TRPM8, TRPM4, TRPM5
